Paper: PMC13615429
Source: Rummagene, which extracts columns of genes from supplementary tables. Genes are given as human symbols even where the study used another organism, and not in the table's order.

Column: ENE-33-e70760-s001.docx-1-Gene_Chromosomal_abnormality
Genes (12): ANKRD11, CDKL5, CHD8, HNRNPU, NAA10, NEXMIF, PPP2R5D, PURA, SCN1B, SLC2A1, STXBP1, WDR62
